Paper: PMC9499413
Source: Rummagene, which extracts columns of genes from supplementary tables. Genes are given as human symbols even where the study used another organism, and not in the table's order.

Column: ijms-23-10287.nxml--TF_Name
Caption: top 10 enriched TFs are highlighted in Figure 9. Detailed information is listed in **Table 5**  Predicted top 10 key TFsGKLFWT1CPBPBCL6BNF-1BPax-4ZIC3ZF5LF-A1CTCF
Genes (7): BCL6B CTCF KLF4 KLF6 WT1 ZBTB14 ZIC3
